Gene lists read by software from the paper's tables and supplementary files (Rummagene). Names were converted to human gene symbols, whatever the organism studied; row order is not kept.

Genes (30): A2M, ACTG1, C3, C4B, CFB, F13A1, F2, FERMT3, FGA, FGB, FGG, GNAI2, GNAQ, GP5, ITGA2B, ITGB1, ITGB3, LCP2, MAPK1, PPP1CC, PTGS1, RAP1B, RHOA, ROCK1, ROCK2, SERPINA1, SERPING1, SRC, TLN1, VASP
Column: 12920_2023_1656_MOESM1_ESM.docx-0-Protein
Caption: pathway, including A2M, C3, C4B, FGA, FGB, FGG, F13, F2, SERPINA1, CFB, SERPING1 (Table **S1**)  Supplementary Material 1

Paper: PMC10577913
